Paper: PMC10353864
Gene lists read by software from the paper's tables and supplementary files (Rummagene). Names were converted to human gene symbols, whatever the organism studied; row order is not kept.

Column: elife-86514-supp7.xlsx-ST7-Unnamed_4
Caption: variants associated with OPLL signals; of these, 20 transcripts were in the novel loci (**Supplementary file 7**)  eQTL analyses for the OPLL-associated SNPs
Genes (21): TMX4, RSPO2, VCPKMT, CAD, GPN1, SLC5A6, CDKL1, DMAC2L, PTHLH, ATRAID, SOS2, FAR2, GCKR, PPM1G, SNX17, SPATA31H1, FNDC4, NRBP1, EIF3E, MAP4K5, KRTCAP3
